Gene lists read by software from the paper's tables and supplementary files (Rummagene). Names were converted to human gene symbols, whatever the organism studied; row order is not kept.

Genes (20): AGAP6, ANKRD31, BTBD9, CACNA1I, CHRNA5, GABBR2, GPATCH2, GRIN2B, HAP1, HCN1, MGRN1, NOC3L, PDLIM7, SCN1A, SEMA6B, SLC6A1, SRRM3, TCF4, VASH2, ZNF620
Column: 439_2016_1721_MOESM2_ESM.docx-0-Supplementary_Table_2_Primers_used_for_Sanger_sequencing
Caption: Supplementary material 2 (DOCX 16 kb)

Paper: PMC5065581
